Source: Rummagene, which extracts columns of genes from supplementary tables. Genes are given as human symbols even where the study used another organism, and not in the table's order.

Genes (21): SMAD4, BRAF, EGFR, RAC1, FGFR2, MAP2K1, APC, ARID1A, PIK3CA, TP53, KRAS, AKT1, BCOR, ERBB2, FBXW7, PTEN, NRAS, IDH1, POLE, PPP2R1A, FGFR3
Column: pgen.1007779.s002.xlsx-Table_S2-Table_S2_-_Driver_mutations_analysed_in_this_study_curated_as_described_in_Methods_and_Fig_S1
Caption: **S2 Table**  Driver mutations analysed in this study, curated as described in Methods and S1 Fig.(XLSX)  Click here for additional data file

Paper: PMC6249022
